Paper: PMC10599805 (part 14 of 18)
Gene lists read by software from the paper's tables and supplementary files (Rummagene). Names were converted to human gene symbols, whatever the organism studied; row order is not kept.

Column: res-133-791-s002.xlsx-Type_II_Myonuclei_DEG-Cluster_1
Genes (660): TNIK, AP1S2, ESRRG, SLCO5A1, AP4S1, TMEM120B, SPATS2L, SPPL2A, SIM2, PTEN, GPCPD1, PLIN5, PFKFB3, SFXN4, NR1D2, ARID5B, TRIO, MEIS1, MAP3K14, C14orf39, PPARD, SLC38A4, SIK3, PXDNL, SRPK2, CRK, LIX1L, ZNF106, ITPRID2, CACNB2, MAML3, RNF157, ZIC1, BZW2, STRN3, TOGARAM2, TPRG1, MT-ATP6, GARRE1, CADM2, MAOA, KTN1, TESK2, ACVR1, VEGFA, NRG4, ABRA, MPP7, AMPD3, ACOT11, CPEB4, SSBP2, COX6A2, CSRP3, XRRA1, INPP5B, ANKRD26, HECTD2, DOP1B, CDC42EP3, TPM3, BLCAP, EML1, ANKRD23, BSG, GCLM, TGFB2, EGR1, TSPAN7, H3-3B, LRRC39, TRPM3, RNF213, SGCD, SLC22A5, EIF4EBP2, DYSF, PRKCA, BLVRB, SNTB1, RASSF3, XIRP2, HNRNPU, ALK, KCNJ2, ASB5, FNIP2, PDE3A, RALGAPA1, EEF2K, SMAD9, TERF2IP, HMGB1, HS3ST5, SLC11A2, TNNT1, CFLAR, MTHFD2, SEMA3C, LDLRAD4, HPN, TPM2, HADH, SLIT2, TEAD1, MAST2, ARF4, PDLIM7, ESRRB, MIB1, MRS2, RFX7, KLF10, HNRNPDL, ZBTB16, TBC1D8, FLRT2, SPIDR, NCALD, SF3A3, LCOR, DTWD2, ZNF638, HP1BP3, ECHDC3, SLC25A37, ENOX1, ATP2C1, ABCC5, HDAC5, NRP1, AMD1, IMPA2, VGLL2, ATG14, MOB3B, DRC8, SOX6, LARP1B, DDIT4L, PER1, UBTD1, PARM1, FOXP2, ANO5, ASB14, DNHD1, SMG1, BTG2, LPCAT3, NR4A3, TXNIP, ABCA6, MYL3, HADHA, RDX, CKM, AZIN1, CDIN1, SVIL, CAMK2D, ANK1, SEMA6C, GTF2IRD1, ACTA1, GABARAPL1, PLCL1, SESN1, AP1G1, CDK8, THSD4, GLRX, FBXL13, EGFR, SH3BP5, MT-CO2, KLF13, HECTD1, SLC29A2, ZNF521, NAP1L1, SNED1, MIA2, PPTC7, NR6A1, SLC8A3, EYS, PPP1R27, IKZF2, ANKRD1, RHEB, GDNF, TLE1, SLTM, LPP, LAPTM4B, PPM1A, CEP192, MTSS1, SPOCK1, BICC1, ANKRD28, SORBS1, BTD, SNAP23, RAB10, GPD2, ADAMTS19, NT5C2, CD38, SRA1, ZNF423, C10orf71, SLC7A6OS, RYR3, ACTN3, SEMA6A, WWP1, AGBL3, PDK4, GPLD1, MRTFA, RCSD1, GSE1, TMEM164, OPTN, ATP1B1, NRIP1, GRIP2, SLC7A6, WNT9A, MT-CO3, ZNRF2, ENDOD1, ANAPC1, NNT, LRRC7, NREP, GLUL, CLCN1, STON2, MLIP, CEP85, ABCA5, R3HDM1, SIK2, RAP1B, FOS, ABTB2, SMARCA2, VDAC3, SSU72, ASB8, JAK1, USP31, TTC3, ANGPTL4, BCAT2, SRRM2, MT1X, MCL1, NT5DC1, PTPN4, PMP22, MLF1, MYF6, MCC, RBFOX2, RAPGEF1, PKD2L2, TNNI2, PCNT, CAST, LRRTM3, KIF21A, C4orf54, AHI1, ANKUB1, TCEA3, MRTFB, ADIPOR2, BIN1, CAND2, LARS1, POLR2A, MAMSTR, RIC8B, TBC1D22B, CCDC192, MYOZ3, TBCK, IGFN1, SLC24A3, CFAP61, SLC25A33, GNAQ, ZEB1, MYOT, PPP1R12B, YBX3, BACH2, MDFIC, FAM184B, TNNC1, HSPB1, CMBL, KCTD8, TNKS2, COX7A1, ANKH, RRAD, ITGA7, ICA1L, PPP2R3A, GHR, CLIC5, SLC22A4, SCN1B, KLHL31, FANCC, FOXO3, PAK1, SLC60A2, EIF2B3, JAK2, CDH20, B3GNT5, SLC43A2, ZNF680, TECR, MROH7, TXNDC11, ASTN2, IQGAP1, UBC, PLN, RARB, RPS6KA5, BACH1, LPIN1, PALLD, PRICKLE1, WDPCP, FOXN3, TP63, PPDPFL, MYL2, PRKAG2, ETF1, LDHA, CACNA2D1, PADI2, CA3, RBMS1, SLC66A2, RPLP1, TPT1, NPAS3, IL6R, TPM1, DENND2C, SMTNL2, OSBPL11, CASTOR2, AGBL1, AAMDC, CLIP1, SIX1, SRL, ITIH6, LRP4, GAPDH, PPFIBP1, SLC19A2, MDM2, RTN4, CACNA1S, FKBP5, PBX1, ARHGAP21, ULK1, PCGF5, NOS1, MT-CYB, ADAM17, FHL1, ANXA4, ZC3H7A, MRLN, SLN, KAT6B, ALPK2, SBK1, RAMP1, CDH13, MKNK2, CCNYL1, CEBPB, RYR1, ABCA9, TMEM108, ACADM, MYL1, LMOD3, PATJ, AHNAK, NDUFB9, ANGPT2, ABCC1, CD36, PTPRQ, IL1RAPL1, SLC22A3, ABCC4, SHLD1, FBXL4, ANK2, NUSAP1, RBFOX1, TNNT3, TRIM7, DDX60L, PLCD4, CUTC, ACACB, NIBAN1, PLEKHH3, PPP3CC, HOOK2, ACTN4, VGLL4, MAPRE2, PAM, CEP170, RIN2, ATP2A2, RBM20, ERAP1, PPP1R3A, IGF2R, HADHB, MT-ND2, NDRG3, EYA4, SRSF5, IP6K3, GPAT3, AOPEP, PIGB, EMG1, SEMA6D, HES1, PLEKHN1, FGD4, MYLK4, USP25, ATOH8, FOXP1, SLC49A4, DNAJB1, MB, DUSP1, GBX1, CKMT2, RALGAPA2, SMARCD3, MCF2L2, ZNF780B, PHKG1, FSD2, XIRP1, GPR157, ZNF516, GADL1, XPO4, STARD13, CYREN, FAM110B, USP28, HDAC9, TTLL11, ZNF385B, ZMYND8, ACTN2, AGL, ABHD3, CMSS1, ESCO1, MAP3K20, KIAA1671, TCAP, PALMD, ABCA10, PCDH9, SMPDL3A, OSBPL9, HOMER2, CALD1, PDE4A, RAB11A, RC3H1, FAM217A, TMEM233, MAP3K7CL, ENO3, TTN, TMEM38B, AIG1, SLC16A1, APOBEC2, MAX, DOK5, CERS6, USP53, IGFBP5, ANAPC16, MFGE8, CHSY3, ACTG1, TSC22D1, CASQ1, TMEM131L, IGF1R, HNRNPH1, INPP4B, LGR5, CAMK2G, MGST3, AKAP9, PCMTD1, OBSCN, FBXL20, SFMBT2, SLC16A3, TMEM70, ARPP21, P4HA1, FOXO1, POPDC2, ADAMTS17, SH3RF3, POLB, ANKRD39, HSPB8, PIK3CB, KCNB1, MIDN, DAAM2, NT5C3A, LRRC38, APPL1, TRIM13, PTPN14, DIPK1A, NMNAT1, HDAC4, DOCK4, ABLIM2, MPRIP, JAZF1, ZFYVE16, KCNQ5, FBP2, MT-CO1, ZDHHC14, OTUD1, MYH7, KCP, CECR2, EPC1, SQSTM1, TRIM63, UNC45B, TAOK3, FASTKD1, CLIP4, FBXO32, STAG3, RHOBTB3, ITIH4, PLEC, MIPOL1, ART1, RNF150, ARHGAP26, ITGB6, PRR16, DPF3, SPATS2, NEO1, ELL2, FREM2, YPEL1, KCND3, THRB, NIN, LIFR, CCN1, RNF144B, TNNI1, MEF2C, ABCG1, WSB1, BLTP1, CEBPD, PRKCE, TPCN1, MT-ND4, SEPTIN1, CHD2, GALNTL6, SLC25A25, MT-ND3, ABCA1, BNC2, MICAL3, MPV17L, BMERB1, TAS1R1, IRS1, PPP3R1, ATP6V1F, CHD9, KLHL30, MAN2A1, ETS2, SMYD1, STS, RAB2A, MIOS, RIF1, HSPBAP1, RPL31, NR4A1, PLXDC2, FARP1, COQ10A, ZNF608, SLC36A2, MYL11, BAG3, OTOGL, RPA3, SH3RF2, SPRED2, GAS2, LATS2, SPTB, SCARB2, MYH2, CEMIP, FAR2, MT-ND1, GOLPH3, DHRSX, SAMD4A, EGF, CYP4V2, SLC16A7, PIK3R1

Column: res-133-791-s002.xlsx-Type_II_Myonuclei_DEG-Cluster_2
Genes (646): ARHGEF11, TRIM54, GRIK2, HPN, ARRDC2, BZW2, TUT4, GREM2, KCP, SEC24A, STARD13, TSC22D1, PLCD4, ATP8A1, AGL, PMEPA1, GLUL, JPH1, SKIC3, NUBPL, GAPDH, DPP6, ADPRHL1, SRSF5, SLC22A3, DENND2C, SPG21, MOB3B, RASA4, JAZF1, LRRC3B, CACNB2, MYH7, SLC25A33, SLC38A1, IGFBP5, MAOB, SLC49A4, SMG1, MLIP, CLIC5, TXNIP, NAP1L1, FOXO1, ABCA10, PLEKHM2, CTNND1, SLC16A10, AKAP9, MLF1, TRIM55, PPDPFL, FERMT2, KLF13, SSUH2, TENT5A, TPM2, H3-3B, EGFR, LRP4, ENO3, KHDRBS2, HDAC4, RSRP1, RBMX, ANKRD1, SLC19A2, ARIH1, TPM3, ITIH6, SCN9A, AGBL3, YWHAQ, CNBP, TNNC1, USP6, RUSC2, SEMA6A, AHNAK, HOMER2, LRRC23, NOL3, HP1BP3, CRIM1, EEPD1, JAK1, TBC1D8, SMAD9, TNNT1, NEK1, CA3, MT-CO3, HOMER1, PRKCE, GPAT3, DOP1B, ST3GAL2, PRKD3, CCDC69, SPPL2A, PDZD2, ZNF551, COX7A1, LMCD1, ZZEF1, AKAP6, ANKS1B, CMSS1, PADI2, CRK, ERAP1, FGF6, MYLK4, HES1, CAPN7, CLIP4, MICAL2, ANKRD28, NT5DC1, SPTB, EYA1, HADHB, ADAMTS19, FBXO32, POLR2A, SIRAL1, ANK1, MIA2, PIK3C2B, MPHOSPH8, TRIM13, TCEA3, JMJD1C, EYS, PRKAG3, SFMBT2, SLC8A3, RFX7, LIMA1, MT-ND1, CPVL, NFIB, SSU72, HIPK2, CFAP61, SLC2A5, HECTD1, MPP7, TCP11L2, PAM, SPECC1L, PBX1, UBXN2A, NRIP1, CEP128, RTN4RL1, POLB, RBFOX1, ACSL1, QKI, AGMAT, PPP1R27, PLXDC2, FLCN, PPARD, MEF2A, ADCY9, GPD2, CDK8, LMOD1, PDGFC, MYL2, PDE4C, FBXL13, LDHA, P4HA1, ABCA9, EPS15, RYR3, NR4A3, COL4A3, NIPSNAP2, TENT4B, GDNF, ROR1, OSBPL8, BLCAP, FILIP1L, ARHGAP10, DDI2, SLC11A2, TSPAN7, TCAP, SLTM, TMTC1, SPRYD7, PDK4, CEP192, ACTG1, SCML1, FHIP1A, TMEM131L, UBC, IGF2R, CLTCL1, TNNI1, PGRMC2, ZNF721, PPM1B, PDXDC1, ABCC5, TMEM182, HECTD2, PCSK5, TMEM178B, GPSM2, MYOT, ALDH1L1, SH3BP5, MYBPC2, USP9Y, SH3RF3, MLYCD, OPTN, KLF10, NAV3, UGP2, FOXP1, TMEM70, PCDH9, STS, PDLIM7, FEZ2, CFLAR, DAB2IP, PTGES3, NRDC, IGF1R, DES, SHLD1, PPP3R1, UTY, SPOCK1, EDEM3, GRIP2, PRKCH, RORC, EGF, NEURL1, DSTN, ASB9, TTN, CC2D2B, CHD9, KAT2B, ICA1L, ETFDH, TLE4, MRTFA, PPM1L, ELL2, KCND3, FHL1, SLC7A6OS, TNS1, MT1X, MDM2, MAX, PRKCA, TSPAN15, UNC45B, AKAP19, KIAA1217, ABCA1, PLCL1, EPC1, VAT1L, PFKFB3, HNRNPDL, SLC43A2, GLRX, PRR16, SLN, SF3A3, PLCE1, RASSF3, POLR2J3, SLC38A2, HDAC9, C14orf39, FANCC, AMOTL1, MAMDC2, ZFYVE16, AIG1, ACTN3, CD38, PRKG1, IKZF2, GPCPD1, FHIT, CCDC192, POPDC2, PPARGC1A, WDPCP, KANTR, TPT1, ASTN2, RPTOR, CSMD1, IL12RB2, SH2D1B, CDC42EP3, NEDD4L, MYOM3, OTOGL, ME1, ENOX1, AZIN1, AGPAT3, PRKAA2, ZNF213, TRPM3, NEK10, BCL6, TAS1R1, AMY2B, ETS2, PER1, FNBP4, KLHL30, PCNT, DRC8, CORO6, ESR1, COBL, JAK2, RAB10, TERF2IP, EML1, CCDC196, ARPP21, LDLRAD4, LRRC38, NFIC, VCL, PC, CLMN, KCNQ5, IP6K3, ANKRD23, MYOM1, ZNF680, CAMK2D, RASA4B, GGT7, ARID5B, TBC1D1, GOLPH3, DDIT4L, NUDT3, TMEM135, RTN2, FHL3, AFAP1L1, KLHL24, MT-CYB, FBXO34, AHCYL1, ATP2A1, NME9, FILIP1, CALD1, USP31, PLPP3, ZEB1, FAT4, ACVR1, FKBP5, DOCK3, WIPF3, RRAS2, SLIT2, KCTD8, CMBL, ACTN2, BEST3, SEPTIN1, KCNMA1, RAMP1, SKIL, MCC, FYCO1, ZNF568, ZNF106, ATOH8, ACTB, CAPZA2, SLC60A2, RPL31, KAT6B, PTEN, ZNRF2, BIN1, RIF1, BMERB1, MAPDA, ATCAY, MYOM2, UCP3, MT-ATP6, PSTPIP2, RHOT1, CUTC, CEP170, NOS1, CASQ1, DGKB, BTBD9, ARSG, DUSP1, GREB1L, SMYD1, TPM1, MT-ND3, IQCH, SPATS2, GBX1, SBK1, SGCG, ABLIM2, TNIK, NDUFB9, TMEM108, LRRC2, SLC3A1, KLHL31, TPCN1, TMEM9, FBXO40, ITGA9, DNAJC1, ANKUB1, TMEM14B, NR6A1, IFNGR2, AP4S1, HCN1, OSBPL9, ARNT2, TCAIM, MYL11, STAC3, SLC24A3, MT-CO2, FMNL2, SLC25A25, SFPQ, LRRTM3, FOXO3, RIN2, NMNAT1, MT-ND2, ZNF710, BACH1, PCGF5, SEMA3C, PIK3R1, HSPB8, ANGPT2, SESN1, DAPK2, RPLP1, LPP, AFAP1, RNLS, PTPN4, ECHDC3, MPV17L, ANAPC16, GABARAPL1, FAM13A, PDE3A, SOX6, PTPA, PPM1A, RRAD, FOS, PPP1R3A, ABRA, USF3, SRPK2, PARD3, OSBPL7, DUSP16, STAG3, NR3C1, R3HDM1, NPHP1, LATS2, ABCG1, OSBPL11, PDE11A, ANKRD39, MRTFB, RNPC3, DAAM2, MEIS1, SLC29A2, USP25, EIF4G2, MT-CO1, FOXN3, TMEM233, SIK2, RPL37A, G0S2, HOOK2, ATP1B1, ATP2B2, DGKD, PRRX1, IGFN1, KLHL28, CAST, KLHL29, DUSP10, ANO5, ARHGAP18, SRRM2, ZNF462, CKM, CHSY3, LARP1B, PPP3CB, LDLRAD3, MYRIP, ABCA6, PLEKHG3, ACACB, TBC1D4, YBX3, ACTA1, PYGO1, ROS1, MRLN, NFAT5, TPRG1, SPIDR, MB, MYH2, SLC7A6, RAB12, EIF4G3, CEP112, IL3RA, RDX, ASB8, EXOC4, LIMCH1, SLC25A36, FAM217A, PIGL, LARP4B, CYREN, NRP1, TBCK, SH3RF2, FKBP3, PMP22, BTG2, MSS51, NRG4, BACH2, ANXA11, AMPD3, EXOC6, CROT, ZNF280D, SELENOO, TP63, SNAP23, NDRG2, SMPDL3A, PIGB, PHKG1, RICTOR, ARHGAP28, XIRP1, RAB11A, GPD1, TNNT3, COX6A2, GRIK1, USP15, PDE7B, RBM20, FBXL2, KLF6, MYL1, RB1CC1, LONP2, OSBP2, SLC12A2, EIF4EBP2, ANKRD52, GALNTL6, WSB1, RNF150, NPAS3, MYH1, NIBAN1, PPP3CC, USP53, SPDYE2, AGBL1, PTPRQ, BCL2L13, EYA4, BCAS2, RPA3, BTD, PLEKHH3, NT5C2, ACTN4, FRY, NDRG3, NKAIN2, ZBTB20, JPH2, CADM2, PAK1, CAMK2G, SIPA1L2, KIF21A, MTSS1, CDC14B, ALPK2, MT-ND4, AUH, GSE1, SORCS2, ST3GAL1, MAP2K5, CSPP1, SLC22A4

Column: res-133-791-s002.xlsx-Type_II_Myonuclei_DEG-Cluster_3
Genes (637): SUN1, HOMER1, SH3RF2, LIN54, RHOT1, TBC1D5, TBX15, OARD1, RIPOR2, DNMT3A, XIRP2, SEMA6C, ROBO1, ENOSF1, HADHA, ZDHHC14, RASSF8, TXNIP, PRKD3, MOB3B, ZNF423, ALPK2, RAB10, ASTN2, MYCBP2, INSR, RYR1, ANKRD1, TBC1D8, ACTG1, ROCK2, GTF2IRD1, EYS, HBP1, DGKD, FBXL13, SHLD1, BLCAP, GREM2, PLCD4, MEF2C, GLRX, FLNC, SMARCD3, ELL2, ZBTB16, UMAD1, EIF4G2, PCDH9, SORT1, GMPR, PDK4, ANK1, CAST, HGSNAT, SPATS2, AGBL1, MICAL3, COX6A2, KLHL29, MYLK2, TAF4, RREB1, URGCP, AUH, PIK3R1, SLC24A3, CASTOR2, CACNA1S, NIBAN1, DAB1, HERC3, SLMAP, MRTFB, IL3RA, G3BP2, PPTC7, ATP2A2, CSRP3, OSBPL11, SLC60A2, SH3RF3, MAX, JSRP1, WBP1L, FHL1, RANBP10, PXN, MT-ND3, BTBD9, CAMK2D, LRIG1, NFATC1, RTN4, NIN, TCEA3, PNISR, KLF9, MYH2, EML1, DYSF, ZNF609, ANAPC16, CPED1, MT-ND4, CLK4, PTPRG, LMCD1, LDHA, ANO6, TMEM38A, LIFR, RUSC2, RUFY3, MBTD1, ENOX1, HOOK2, TNPO1, RNPS1, EGFR, MT-ATP6, FOXO1, OTOGL, RIF1, GNAS, CA3, SEPTIN9, PCGF5, PALMD, CREBRF, LANCL2, KATNBL1, RNF150, STON2, CMSS1, ACTN2, NDRG3, ULK1, RYR3, ASXL1, NKAIN2, ABLIM2, GRIK1, ABCA6, TCAIM, ATP5MC2, MYOT, MPV17L, ETFDH, TPM3, TBC1D4, UCP3, HADHB, TP63, PPARGC1A, DES, SYNPO, MAOB, BAG3, RAB12, SSH2, RAD51B, CDKAL1, BACH1, EIF4EBP2, TRIO, AHCYL1, ARID5B, GAPDH, FILIP1L, CPEB4, ANKS1B, RTN4RL1, SMPDL3A, RILPL1, SSBP3, PTBP2, SLC16A1, SRSF5, TEAD4, ILRUN, TJP1, USP53, GPD1, ARRDC2, OAZ1, TPT1, ANO5, SEMA3C, SLC22A4, HNRNPDL, UBA3, PSPC1, PFKFB3, BZW2, MYH7, PRKCA, ACOT11, SGCD, LPIN1, MYH1, SLC43A2, RORC, PYGO1, RBFOX2, TACC2, TRIM63, ZEB1, WWP1, KDM4C, PCNT, SCML1, MYOM3, ABRA, ABCA10, ANGPT2, SLN, H6PD, GBX1, SBK1, APOBEC2, TLN2, MGST3, ZFHX4, ACTA1, CDIN1, RPA3, HOMER2, CACNB1, RBFOX1, TECR, DRC8, CAMTA1, MLXIPL, GAB1, ZBTB1, HECTD2, SIK2, SLC3A1, PREPL, GABARAPL1, ANKRD26, TMEM135, HBB, ZNF721, ARSG, TSPAN7, SLCO5A1, HDAC4, CSNK1A1, NR4A1, PANK1, SLC25A33, PRKACB, PATJ, PLEKHM2, DHRS3, MEIS1, ARHGEF6, KANK1, FBP2, STAG3, LRRTM3, STAT3, H3-3B, PDLIM3, MLF1, MBP, FKBP5, ARPP21, RTN2, EPS15, UBC, STIM1, DNAAF9, PUS7, AGL, KIAA1217, NEB, SH3BP5, TRIM55, RB1CC1, USP25, BMERB1, ST13, CKM, PLEKHN1, CALM2, CAND2, TTC3, CD38, PPDPFL, NPHP1, SSBP2, EXT1, GANC, ASB8, PER2, SLC25A37, SOX6, PZP, PTPRQ, JMJD1C, RNF144B, SNED1, RBMS1, ATG7, PTPN4, ECHDC3, WDPCP, PRR16, PLEC, ERBB4, NEO1, DUSP10, FLRT2, PPP1R27, MPP7, MB, RASA4, SYNM, PXDNL, CD302, ZFHX3, SLC49A4, CLIP4, ZFYVE16, KLHL24, LRRC2, IGF2R, IL6R, DGKZ, KIF21A, KLF13, TSC22D1, HNRNPH1, FHL3, ROR1, PABPN1, MXI1, PDLIM5, USP54, RASA4B, KLHL28, AKAP9, ANKRD23, HECTD1, ANKUB1, MLIP, SRRM2, ST3GAL1, MT-CO3, SMTNL1, GLUL, CAMK2G, ACTB, FSD2, SNAP23, CFAP61, NT5DC1, RNF157, FNBP4, TENT5A, BDP1, CALCOCO1, KLF10, PLCE1, CCNYL1, ABCA1, UNC79, SLTM, MYL2, MRTFA, ACACB, RRAS2, GADL1, MECP2, BACH2, IP6K3, PKIA, LAPTM4B, USP28, TTN, PGM5, CEP128, TCAP, PDXDC1, TNNC1, ABCC5, NREP, KCNQ5, NHLRC2, HP1BP3, ANKRD52, RHOA, RPL31, STRIT1, SH3BGR, GOLGA4, FBXL17, KCND3, SYNPO2, TNNI1, EEPD1, SLC22A3, SCFD2, PRKAG3, HADH, PPARD, ENTREP1, TMEM178B, PRKAR2A, ZXDC, KANTR, XPO4, RPLP1, PRKDC, JAK2, FEZ2, NKTR, TRIP11, PDLIM7, GPAT3, FBXO40, SIX1, RBM20, SPEG, TRIM7, AHCYL2, ZNF106, RRAD, PPP2R5A, IGF1R, CRK, XPO1, HSPB7, HSP90AA1, SLC7A6OS, EGF, UNC13B, HES1, ATP2B2, DPF3, YBX3, ZFPM2, VEZT, MT-ND1, SMG1, TCP11L2, WNK1, MYBPC2, HACD1, GHR, ITFG2, MT1X, ST3GAL2, LATS2, TPD52L1, AIG1, ACVR1, TMED4, CMBL, STAC3, SPIDR, G0S2, GRIP2, DDX17, DAAM2, HSPB8, TMEM233, RHOBTB3, ITIH4, TNNT3, ENO3, SFMBT2, MYL1, UHRF2, ACSS2, FGD4, LARP1B, RPTOR, ZNF706, RNF168, MAMSTR, HLCS, NEURL1, TENT4B, ALPK3, MAP3K14, PARD3B, RAB11A, NEK7, FCHSD2, SLC7A6, NOS1, CASQ1, PHKG1, HDAC9, SMYD1, SLC8A3, AGPAT3, RBL2, OSBPL9, RNF122, ZNF565, ACTN4, AUTS2, SIRAL1, MIA2, SMYD3, ATG14, CPVL, KIAA1328, MYO18A, KTN1, PAK1, NT5C2, DNAJB1, SLC38A1, LYST, ACADVL, SESN1, CDK8, TMEM70, LDLRAD4, MYL6B, CDC42EP3, MLYCD, RHEB, RBMS3, POLR2A, PPP1R3C, REEP1, PHTF2, SLC36A2, KCNN3, PER3, TPM2, NUMB, DCP1A, LARS1, FANCC, PMP22, ARHGEF7, RAB1A, ABCG1, FREM2, NCALD, HNRNPU, OSBPL8, MCU, PALS1, AMPD3, NRIP1, PER1, LCOR, ANKMY2, CAB39, FBXL4, DNHD1, GRB10, ZNF213, CIAO1, ABCC1, RPL37A, PLEKHH3, GOLPH3, RPS28, LMOD1, BIN1, NRG4, CUTC, WNK2, ADAMTS19, ACAP2, CALD1, CKMT2, IGFN1, ASB5, ATP1B1, SMAD9, MDM2, PPM1J, TERF2IP, RAB2A, JPH1, CERS6, NFAT5, TRAK1, KLHL31, ABCC9, PTGES3, CHD9, ATP6V0A1, LIMA1, RETREG1, MFSD11, TNNT1, HSPBAP1, FNIP2, LRRC38, OPTN, ZRANB1, SPPL3, FOXO3, A2M, DENND2C, SLC19A2, FAM217A, HIVEP1, NDUFB9, AP2B1, SMTNL2, COQ9, GREB1L, HIPK3, KLHL30, MKNK2, NFIX, ACSL1, ART1, SLC16A3, UBE2B, CCDC69, BTG2, DST, DTWD2, MCL1, PRRC2C, PPP1R3A, POLB, LPP, ADPRHL1, BCL2L14, DHRS7B, MAML3, PPP3R1

Column: res-133-791-s002.xlsx-Type_II_Myonuclei_DEG-Cluster_4
Genes (782): RNF144B, GABARAPL1, ANKRD12, MICAL2, SCML1, COL4A4, IL18, MAP3K20, TMEM108, SLC12A2, GRTP1, EPHB1, MYOM3, ZNF680, BZW2, SYNC, CD99, SH3BP5, BMPR1B, POLA1, ARHGAP10, EEF2K, ARHGAP21, CC2D2B, RPL19, SPATS2L, ZNF280D, HIPK3, RBFOX2, TRIO, FOS, ARHGEF3, SH2D1B, RRAD, RCAN2, ZBTB16, STRIT1, NKAIN2, RPLP1, BAZ2B, KIF5B, SMPDL3A, PLEKHG3, DOK7, ACSS3, CASQ1, RASSF8, CRY1, KCNMA1, CHPT1, RHEB, NR1D2, SBK1, DDIT4L, HSPBAP1, GAPDH, WDPCP, ITPRID2, PCNT, GLG1, PRKCA, PPFIBP1, ARPP21, TMEM38B, OSBPL8, TXNDC11, RUFY3, KCNN2, PUDP, TMEM178B, MYOT, PRKD3, KCTD1, ALPK3, CALD1, BBX, ATOSA, STK17A, UCP3, LMBR1, CAMK2D, MN1, TPT1, RREB1, FHL3, GTF2IRD1, COX6A2, SLC19A2, RCSD1, PPP1R27, NRG2, OSBPL11, LRRC38, IFNGR2, ALPK2, MYH9, ULK1, FKBP5, RTN2, KCTD8, AKAP9, MT-ND4, CACNA2D3, SRRM2, MEIS1, CROCC, MYH7, KLHL30, MYO18A, CNBP, GALNTL6, ETV6, LRRFIP2, CHCHD3, EGR1, ANKRD11, MYOZ1, BCL6, AGBL1, ZNF385B, SETBP1, JAK2, ATOH8, SLC25A20, ERBB4, FAF2, PXDNL, DGKZ, TTC28, DUSP10, ESR1, LPL, TMEM14B, DES, IMPA2, BTBD3, SLC35F1, RPL31, SF3A3, APOBEC2, ARRDC3, PLEKHN1, TNKS2, RAB12, CHSY3, ZZEF1, WNT9A, AP3S2, WIPF3, PXN, TMEM135, CAMTA1, PIGL, HHATL, IP6K3, SORBS1, PAK1, LPIN1, BIN1, KCND3, SRSF5, STIM1, RUNX1, HSPB1, OPTN, SYTL3, SMTNL1, G0S2, CDH20, ZNF44, MLF1, SLC8A3, SMG1, IGF2R, KANTR, WBP1L, TMLHE, MYH1, IGFN1, USP54, ACSL1, POLB, RAD51B, MAGI3, ZNF213, ECHDC3, ACTN2, AHCYL2, YPEL2, LMTK2, MAST4, PPP1CB, TCAIM, PFKFB3, CRK, MPV17L, ADARB1, EEA1, STK3, CRIM1, RASA4B, FANCC, PPP3CB, USP15, ANKRD52, CHD9, CALCOCO1, PPARA, PKNOX2, MTMR3, ANKRD1, RPTOR, INPP4B, PPP1R3A, SSH1, SLC16A3, ARK2C, MAP3K7CL, ZNRF1, PPP2R1B, PRRG1, COA1, KLHL41, LARP1B, RAPGEF2, HECTD4, RNF34, PALMD, HDAC9, FBXL20, ANAPC16, STS, BACH1, DPP6, MT1X, TPM2, COL4A3, NHLRC2, GOLPH3, NAA50, GAS2, ZNF521, TNNC1, CAMK2G, GBX1, TRIM54, ACTN4, HDAC4, PDLIM3, CEP128, MTLN, PRKCH, CDC42EP3, ADAMTS19, ZDHHC14, SLC60A2, TXNIP, MYL2, LIMA1, MYL1, RYR1, LARP4B, LNPK, TNIK, ABLIM2, AGPAT3, HOMER2, RIN2, NEDD4L, XIRP1, NDUFB9, PPP1R12B, P4HA3, EPM2A, PTPRM, MDM2, AP4S1, CHMP1B, FILIP1L, SLC38A1, RBMS3, HIVEP3, EYS, ZDHHC2, CEP112, SLC25A33, ARRDC2, SLC43A2, ZNF721, TENT5A, OMD, CFAP61, ZNF106, AGL, ABCG1, VCL, KLF10, RTN4, CAV3, UBC, ATP2B2, CPVL, NPR3, ST3GAL2, CLIP4, ITGA7, TM9SF2, ARHGAP28, SLC7A6OS, ELL2, NCOA3, PPP2R3A, ST3GAL1, MRTFA, ZSCAN30, RABGAP1L, HIKESHI, PCGF5, KLF13, GLUL, FNBP1L, CKM, MT-CYB, IGF1R, KCNQ5, EPS15, ADSS1, SLIT2, RNF168, ETS2, HSPB7, COQ8A, LPP, RNF217, ZNF644, ACO2, KIF21A, SH3RF3, PUM3, GADL1, ANK1, SKIL, TRIM13, SPG21, NUDT3, PPARD, PIK3R1, CYREN, ANGPT2, BCL2L13, G3BP2, ENTREP1, SYNE1, AFAP1, ARSG, MT-ND2, ATRX, PDE3A, SEMA6C, ABCA6, FEZ2, MFGE8, MAP2K5, DRC8, DAPK2, PPP2R2A, ABCA10, RORC, SSUH2, LATS2, MYLK4, LMAN2L, SNTB1, GRIP2, ARHGEF6, ARID5B, ETFDH, NFIC, NEO1, ASB8, ETF1, RTN4RL1, USP9Y, ARL17A, ZFX, GREM2, KLF6, MME, RPA3, FSD2, PCDH9, EGF, ACTB, ROBO1, SLC36A2, CDK14, ESRRB, ANKRD23, ARPP19, GNAL, HSPB8, GPRC5C, TMT1A, CSPP1, UGP2, PLPP1, ARHGEF12, PRKAG3, BTG2, RBM20, ROS1, PLEC, CUTC, RHOBTB3, A2M, MCF2L2, SEMA4D, DOP1B, FNTB, DGKD, BAG3, MPHOSPH8, ABCC1, PHTF2, PHACTR2, FN3K, EIF4G3, SESN1, HADHB, RAPGEF1, TXLNB, TTN, NRAP, CEBPD, CMBL, FNIP2, CMSS1, DEPTOR, RIF1, GBE1, SSU72, NR2C2, LRRTM3, H3-3B, DLG2, MT-CO3, RIGI, GDNF, SIRAL1, DOCK4, POMZP3, NAV3, METTL25, RNF157, HOPX, ACVR1, RAB11A, TBC1D13, TP63, ANK2, KCP, RELL1, SLC25A13, MTSS1, MICU1, RAB10, PGM1, SPATS2, SLC25A4, DPF3, NRP1, LCOR, CDKAL1, CECR2, XYLT2, SSBP2, MB, MECP2, KATNBL1, CORO6, STAT3, HCN1, SGCD, PPARGC1A, GPD1, LDLRAD4, MT-ND3, BNC2, TBC1D8, ANKRD39, TNNT1, NIN, CAND2, TRIM55, SOBP, FHIT, PRR16, TOM1, TMEM70, GNAQ, ARL17B, SVIL, ILRUN, DST, GTF2I, RUSC2, SOX6, FBXO34, TNNI1, ABCC4, ITIH2, FOXO3, SFMBT2, MLYCD, MAGI1, MBNL1, USP25, TMEM131L, ACADM, NR4A3, ZNF141, IRS1, SLC25A24, HES1, WSB1, FOXN2, ZNF248, HPN, MOB3B, NR6A1, MGST3, FAM53B, NT5C2, MAP4, MYOZ3, ACVR2A, CCN1, DENND2C, ZEB1, SEMA6A, PDLIM7, CSRP3, NEXN, PLEKHH3, RPL3L, ABCC5, NCBP1, SYNE2, TBL1XR1, SLC16A10, RBMX, ATXN1, LDHA, ASB2, TCAP, ACTN3, MPP7, CTIF, PLCD4, GLRX, SRA1, ACSF2, SMYD1, PDK4, CERK, HERC3, ZNF814, PRIM2, HECTD1, NEB, TBX15, NPAS3, FMNL2, TNNT3, PNPLA7, KHDRBS2, ZFHX3, FOXO1, SLN, UBA3, CREB5, TMEM233, CERS6, DDAH1, B2M, SLC22A3, SYNPO2, BCL2L14, CAMKMT, CD38, PPP1R3C, RBFOX1, SIK2, ACACB, ATP8A1, PTPN4, HNRNPDL, AMPD3, NOS1, FLRT2, SLC25A36, UNC13C, NPHP1, PBX1, AMPD1, SLC22A4, DMPK, ATP2A2, KDM6A, KCNJ2, MAOB, UBE2E1, PADI2, MAP1LC3B, EIF4E2, PGM5, MRTFB, SCN1B, EMC10, LIMD1, PLXDC2, MT-ATP6, TTC19, TSC22D1, PTPA, PRPF8, ADCY2, NKTR, MCU, GPI, BMERB1, MED14, ERAP1, OSBPL7, SPIDR, ANO5, DYSF, CPEB4, ZNF551, EGFR, TLN2, TSPAN7, GPAT3, RASA4, THSD4, CACNA1S, CDIN1, KALRN, COBL, YBX3, FBXO3, SIRAL2, OGN, ENOX1, SLC16A4, LDLRAD3, BLCAP, TCEA3, KCNN3, SYNM, MYH2, HS3ST5, NUBPL, MT-ND1, ACTA1, NAP1L1, KLHL31, HIPK2, ANKS1B, AHI1, SFTPD, ATP6V1F, ANKRD2, KCNB1, ZFPM2, IL3RA, RASA1, ARHGAP18, HADHA, FAR2, TPM1, TBC1D1, UBXN2A, SCFD2, TPM3, CLMN, TPRG1, PDE11A, NRG4, ANKRD27, ITIH4, PGP, SLC66A2, ACOT11, AIG1, ARRB1, ANGPTL4, FBXO22, ZNF462, NCALD, PDXDC1, GYS1, USF3, TRAK1, GALNT11, YIPF4, PARD3, SPPL2A, RAMP1, MAX, CAPN7, STARD13, KAT6B, KTN1, XPR1, TMEM266, ZSWIM6, RABGEF1, PTPRG, MICAL3, SLC38A2, ACTG1, YWHAE, ATP1B1, PMP22, PLCE1, GRIK2, STAG3, RASSF3, ABCA9, SUPT3H, ABI2, KIF1B, TGFB2, NIBAN1, SLC44A2, HECTD2, ANO6, OSBPL9, ZC3H7A, GOLGA4, IP6K1, PREPL, EYA4, ANKRD9, MAML3, PLN, DNHD1, SMAD9, SLC25A21, KANK1, SUMF1, PDE7A, ANKUB1, PTPRQ, ABCA1, POLR2A, AOPEP, LMOD1, KCNS3, FOXP1, CGGBP1, UTY, MYOM2, NMNAT1, FHL1, PER1, SPTB, FREM2, ABRA, PPP3R1, CAST, RYR3, RNF150, UBAC1, HOMER1, GREB1, MYBPC2, TAF1, MIA2, RNF122, MKNK2
